Paper: PMC13502011
Gene lists read by software from the paper's tables and supplementary files (Rummagene). Names were converted to human gene symbols, whatever the organism studied; row order is not kept.

Column: TASN_A_2691563_SM0486.xlsx-Hoja1-Unnamed_2
Genes (24): SPICE1, FBXO3, METTL4, DCUN1D5, ALG13, HOGA1, AQP10, NLRP4, TANK, DLGAP5, NT5M, RBM6, AUH, NEK2, PIPOX, TXNIP, GASK1B, JSRP1, XTBD1, PATE3, KLHL31, IKZF2, CYP27B1, APOOL

Column: TASN_A_2691563_SM0485.xlsx-Table_S6-Unnamed_1
Genes (92): SRSF5, PRELID1, JMJD6, FBP1, COX7C, PARP10, MAPK7, DRAM2, LARP7, HNRNPL, DOHH, PSMD8, CD22, STK35, DLEU7, LHFPL2, RPL21, PIGO, PPARD, NADK, EME1, MORC2, PAK3, LINGO3, SMPDL3A, CLDN7, SLC35A2, PPP3CA, MAP3K14, SH2D3C, TMCC2, MOV10, YIPF6, CCT2, SLC8A1, CCDC9, TFEB, LY9, LRRC61, ZDHHC3, ZNF776, ZNF443, NTAN1, CHORDC1, ZNF496, SDSL, CRB3, RAB32, TRPV3, SLTM, KPNA2, TMEM208, KCNMA1, VDAC1, TAS1R3, RPL26L1, CUL5, ANKIB1, MRPL47, B4GALT5, ITFG2, ZNF333, SERBP1, EDC4, PRKG1, EVPL, SAV1, CDYL, PCGF5, TUBB2A, LGALS3, GADD45A, COMMD7, ELL, AKAP7, DAPP1, CLEC5A, TMEM167A, NUAK1, ORMDL3, CCDC97, MSS51, PSMA3, STYXL1, CPT1A, UQCRFS1, ZNF385A, DISP2, FRAT1, ZDHHC21, GLB1L, ACBD4

Column: TASN_A_2691563_SM0481.xlsx-Table_S1-Table_S1_Differentially_expressed_genes_between_TBI_and_healthy_controls_obtained_from_the_study_GSE254880_Adjusted_P-value_0_05
Genes (31): EFHB, ASIC4, ALG10B, NUP214, LRRC32, HAT1, MT-ND2, KCNIP3, ARHGAP10, HPN, GRK2, EIF2D, SRC, GOLGA6L9, HNRNPA0, C3orf18, FBXL2, POLA2, WDFY2, STK35, KIAA0586, STK32B, ZNF616, THAP6, NAP1L4, ZNF81, TUBGCP2, CNGB1, LRTM3, MT-CYB, SYT12

Column: TASN_A_2691563_SM0480.xlsx-Hoja1-Table_S8_Genes_affected_by_musical_stimuli_in_healthy_controls_derived_from_Gómez-Carballa_et_al_involved_in_the_modules_significantly_correlated_with_TBI
Genes (63): MAP3K14, KLHDC7B, AP5B1, LAMTOR5, GADD45A, LEMD2, DPH1, LRRC61, CYTH4, COMMD7, CEP170, RPL7, VPS13C, MT-CO2, SASH1, RHOBTB2, ORMDL3, PSMA1, COX7C, CUL5, RFK, ZNF491, YIPF6, TAFAZZIN, PAK3, SDSL, TIPRL, PPARD, EVPL, TMEM252, IL3RA, MRPL16, CHTF18, NTAN1, SUCLG1, CDKL2, PPM1L, LSR, TRAF3IP2, TAOK3, ZNF229, SNRPD1, PPP3CA, SESN3, ATP6V1D, MT-CO1, UPB1, ZNF443, CARD6, STK35, CDKN1C, MS4A2, HNRNPA0, GCSAML, SRFBP1, CRY2, PPP3CB, GPR135, ARPC3, FBXL16, PRKG1, FRMD5, ANKIB1

Column: TASN_A_2691563_SM0480.xlsx-Hoja1-Unnamed_1
Genes (6): TXNIP, JSRP1, ALG13, NEK2, PIPOX, AQP10
